Source: Rummagene, which extracts columns of genes from supplementary tables. Genes are given as human symbols even where the study used another organism, and not in the table's order.

Genes (67): ADAM29 ADAMTS18 ADGRB3 AJUBA AKT2 APOB ARID1A ARID2 AURKA BRAF CASP8 CCND1 CDH1 CR2 CREBBP CUL3 DICER1 EGFR EPHA2 ERBB2 ERBB3 ERBB4 EZH2 FAT1 FAT4 FBXW7 FGFR1 FGFR2 FGFR3 FLG2 GRIN2A GRM3 IRF6 KCNH5 KEAP1 KMT2A KMT2C KMT2D MET MUC17 NF1 NFE2L2 NOTCH1 NOTCH2 NOTCH3 NOTCH4 NRAS NSD1 PCED1B PIK3CA PLCB1 PPP1R3A PREX2 PTCH1 PTEN PTPRT RB1 SALL1 SCN11A SCN1A SETD2 SMAD4 SMO SPHKAP TP53 TP63 TRIOBP
Column: 41588_2024_1891_MOESM6_ESM.xlsx-Fig_1a-Unnamed_8

Genes (74): ADAM29 ADAMTS18 ADGRB3 AJUBA AKT1 AKT2 APOB ARID1A ARID2 AURKA BRAF CASP8 CCND1 CDH1 CDKN2A CR2 CREBBP CUL3 DICER1 EGFR EPHA2 ERBB2 ERBB3 ERBB4 EZH2 FAT1 FAT4 FBXW7 FGFR1 FGFR2 FGFR3 FLG2 GRIN2A GRM3 HRAS IRF6 KCNH5 KEAP1 KMT2A KMT2C KMT2D KRAS MET MUC17 NF1 NFE2L2 NOTCH1 NOTCH2 NOTCH3 NOTCH4 NRAS NSD1 PCED1B PIK3CA PLCB1 PPP1R3A PREX2 PTCH1 PTEN PTPRT RB1 RBM10 SALL1 SCN11A SCN1A SETD2 SMAD4 SMO SOX2 SPHKAP SUFU TP53 TP63 TRIOBP
Column: 41588_2024_1891_MOESM6_ESM.xlsx-Fig_1b-Average_VAF_and_relative_frequency_of_missense_mutant_clones_per_gene_from_Martincorena_Science_2018

Genes (23): BIRC6 CDKN2A DCC EP300 FAM135B FAT3 FAT4 FBXW7 KMT2C KMT2D LRP1B NBEA NFE2L2 NOTCH1 NOTCH2 NSD1 PIK3CA PREX2 PTPRD PTPRT RNF213 TP53 TRRAP
Column: 41588_2024_1891_MOESM7_ESM.xlsx-Fig_2g-Unnamed_1

Paper: PMC11525199
